Gene lists read by software from the paper's tables and supplementary files (Rummagene). Names were converted to human gene symbols, whatever the organism studied; row order is not kept.

Genes (7): C2 C3 C4A C5 C6 C7 FUT1
Column: sj-docx-3-tct-10.1177_15330338211068965.docx-0-MSigDB_Collection
Caption: sj-docx-3-tct-10.1177_15330338211068965 - Supplemental material for Transcriptomic Analysis of Breast Cancer Patients Sensitive and Resistant to Chemotherapy: Looking for Overall Survival and Drug Resistance Biomarkers  Click here for additional data file

Paper: PMC8733364
